Paper: PMC11961618
Gene lists read by software from the paper's tables and supplementary files (Rummagene). Names were converted to human gene symbols, whatever the organism studied; row order is not kept.

Column: 42003_2025_7869_MOESM1_ESM.pdf-7-Hugo_Symbol
Genes (35): PTEN, TGFBR2, CDH1, FAT1, KTN1, TET1, EP300, CDKN2A, NFE2L2, CDK12, RAC1, SUFU, P2RY8, SETBP1, GPC3, PTCH1, FLT3, FGFR1, LRP1B, TP53, ERBB4, USP8, TBX3, DROSHA, PIK3CA, LATS2, BAP1, GNAQ, CARD11, WIF1, PREX2, HSP90AB1, NOTCH1, WRN, KDM5A

Column: 42003_2025_7869_MOESM1_ESM.pdf-8-FLT4
Genes (33): ETV4, NUMA1, NOTCH1, BCOR, TP53, DNMT3A, MN1, MSN, ATM, PLCG1, GRIN2A, MET, FAS, CLIP1, FGFR4, RUNX1T1, AR, DROSHA, ARID1A, NCOR2, CNOT3, MLF1, BRIP1, FANCA, TPR, NFE2L2, TRIP11, FLT4, CIC, CHEK2, IKBKB, ITK, LRP1B

Column: 42003_2025_7869_MOESM1_ESM.pdf-9-MN1
Genes (44): EP300, KDM6A, PTCH1, PRDM16, P2RY8, XPO1, ABL1, FAT4, NFE2L2, NOTCH1, CTNNB1, PTK6, IKBKB, WRN, SET, PRKAR1A, HLA-A, TP53, ARID1A, FLCN, BCOR, FGFR4, AR, KDM5C, PIK3CA, FBXO11, NFATC2, KLF4, MYCL, PIK3CB, LRP1B, PREX2, AFDN, NCOR2, UBR5, CARD11, NIN, MAP3K13, XPA, ARNT, ARID2, CBL, IDH2, AXIN2

Column: 42003_2025_7869_MOESM3_ESM.xlsx-Fig_6c-Figure_6c
Genes (104): UBE2M, CD9, CTNNB1, TRIM16, KDELR1, SERPINH1, UGT1A6, KDELR2, SRPRA, DCAF6, ADM, JUND, TFRC, PTDSS1, ODC1, AP1S1, CBR1, LAMTOR4, PPL, CES1, SNRNP70, COPE, SRXN1, ABHD2, CTSB, SOX2, SMS, ABCC1, RTL8C, OVCA2, REPIN1, UGT1A9, TKT, GSTO1, ZFP36, IER2, IGFBP5, UGT1A3, GPC1, UGT1A8, PTGR1, WBP1, CHMP2A, CALU, ALCAM, NECTIN1, PYCR2, AKR1C2, TRIB2, TXNRD1, GTF2I, PLXNB1, SLC7A11, SINHCAF, AKR1C1, MIF, PRRC2B, UBA2, LONP1, UPF1, REEP4, CALML3, CYP4F11, BCKDHA, SPP1, UGT1A5, H1-10, EIF2AK1, MIDN, UGT1A4, MTPN, CEL, UGT1A1, UBE2H, ALDH3A1, PAK1, GDF15, NIPSNAP1, IGFBP2, KCNE3, TRAPPC6A, GCLM, RHBDD2, KEAP1, SOX4, TRIM28, TXN, ACADVL, GSN, GPI, ATP6V1F, LAMC1, TMED4, FAM32A, F11R, HBEGF, UGT1A10, GABARAPL1, COPG1, ARF5, YIPF2, UGT1A7, SESN3, PSAT1

Column: 42003_2025_7869_MOESM3_ESM.xlsx-Supplementary_Table_2-Unnamed_1
Genes (90): AFDN, UBR5, SET, NCOR2, KDM6A, KLF4, LRP1B, XPO1, HSP90AB1, LATS2, TRIP11, GRIN2A, AR, FGFR1, NFE2L2, ARNT, PTCH1, NFATC2, PLCG1, NUMA1, MN1, KDM5C, DROSHA, WRN, CLIP1, GPC3, ITK, PRDM16, TP53, FBXO11, BAP1, TPR, CDH1, PTK6, MYCL, MSN, XPA, NOTCH1, FANCA, FLCN, FAS, RAC1, CBL, AXIN2, ABL1, CIC, CARD11, ATM, KTN1, PREX2, FLT4, SETBP1, RUNX1T1, GNAQ, PIK3CB, PIK3CA, BCOR, CTNNB1, USP8, NIN, PTEN, BRIP1, FAT1, PRKAR1A, FGFR4, FAT4, EP300, CDK12, ARID2, P2RY8, CDKN2A, FLT3, KDM5A, ARID1A, CHEK2, ERBB4, TET1, IDH2, MAP3K13, SUFU, MLF1, HLA-A, CNOT3, TBX3, MET, WIF1, IKBKB, ETV4, DNMT3A, TGFBR2
